Source: Rummagene, which extracts columns of genes from supplementary tables. Genes are given as human symbols even where the study used another organism, and not in the table's order.

Genes (26): IKBKE ARF1 TREX1 ZDHHC1 MAVS PRKDC ELF4 TBK1 NLRC3 STING1 TRIM32 DTX4 RNF5 RIGI IFIT1 TRIM56 CGAS IFI16 XRCC5 XRCC6 ZDHHC11 STAT6 IRF3 DDX41 NLRP4 IFIT2
Column: Supplementary_Data2.xlsx-Sheet1-Table_I_26_STING_pathway-related_genes

Paper: PMC12598526
